Source: Rummagene, which extracts columns of genes from supplementary tables. Genes are given as human symbols even where the study used another organism, and not in the table's order.

Genes (13): CKMT2, COX4I1, ESRRA, MT-CO1, MT-ND1, MT-ND4, POLRMT, PPRC1, SDHB, TFAM, TFB1M, TFB2M, UQCRC2
Column: jah3-1-e003855.pdf-0-Protein_Name

Genes (21): BAX, BCL2, CAT, CKMT2, COX4I1, GAPDH, HMOX1, MT-CO1, MT-ND1, MT-ND4, NRF1, POLG, POLRMT, PPRC1, SDHB, SSBP1, TFAM, TFB1M, TFB2M, TWNK, UQCRC2
Column: jah3-1-e003855.nxml--Gene_Name
Caption: All gene abbreviations are defined in **Table 1**  Oligonucleotides Used in This StudyPGC-1αPRCERRαPPARγNRF1NRF2NRF2βPOLRMTTFB1MTFB2MTFAMMCADCKMT2ND1ND4SDHBCytBCytCUQCRC2COICOXIV16SATP5ACATGPx-1HO-1MnSODBAXBCL2GAPDHSSBP1POLGPEO1TOP1mt7S DNA18S rRNA

Paper: PMC3540675
